Source: Rummagene, which extracts columns of genes from supplementary tables. Genes are given as human symbols even where the study used another organism, and not in the table's order.

Genes (674): ABCA1 ACAP1 ACSL1 ACTB ACTN1 ACTR2 ADA2 ADAM17 ADAM8 ADGRE1 ADGRE2 ADGRE5 ADM AGPAT3 AGTRAP AHNAK AHR AKAP11 AKIRIN2 ALDH2 ANP32A ANPEP ANXA1 ANXA5 AOAH APOBEC3A APOBR AQP9 ARF5 ARHGAP26 ARHGAP30 ARHGDIA ARL4A ARPC2 ASGR1 ATF3 ATF5 ATM ATOX1 ATP5F1E ATP5IF1 ATP5MC2 ATP5ME ATP5MF ATP5MG ATP5MJ ATP5MK ATP5PD ATP5PF ATP5PO ATP6V0C ATP6V0D1 ATP6V0E1 ATP6V1F B2M B4GALT5 BASP1 BAX BAZ2B BCAS4 BCL2A1 BCL3 BCL6 BHLHE40 BIN2 BLOC1S1 BLVRB BST1 BST2 BTG2 C11orf21 C1QA C1QB C1QC C1orf162 C3AR1 C5AR1 CALM1 CALM2 CAP1 CAPG CAPNS1 CARD16 CARD19 CASP4 CAST CCL3 CCL3L1 CCL4 CCL4L2 CCNG2 CCNI CCNL1 CCR1 CD14 CD163 CD36 CD52 CD63 CD68 CD74 CD79B CD83 CD99 CDA CDH23 CDIP1 CDKN1A CDKN1C CEBPD CERKL CFD CHMP1B CHST2 CIRBP CIRSR CKAP4 CKB CLEC4E CLEC4F CLEC7A CLIC1 CLU CMIP CNN2 COMT COPS9 COX5B COX6A1 COX6C COX8A COXFA4L3 CPVL CREB5 CREG1 CRIP1 CRTAP CSF1R CSF3R CSRNP1 CST3 CTSA CTSD CTSL CTSS CXCL2 CXCL8 CXCR2 CXCR4 CYBA CYFIP2 CYSTM1 DAZAP2 DBI DDIT3 DDIT4 DDT DDX60L DICER1 DSE DUSP1 DUSP2 DUSP6 DYRK2 DYSF EEF2 EGR1 EGR3 EHBP1L1 EIF1B EIF2AK2 EIF3C EIF3E EIF3F EIF3H EIF3L EIF4A1 EIF4A2 EIF4B EIF5A ELOB ELOC EMB EMD EMP3 EPN1 EPS8 EPSTI1 ERBIN ETS1 EVI2A FABP5 FAM110A FCER1G FCGR1A FCGR2A FCGR2B FCGR3A FCGR3B FCN1 FERMT3 FFAR2 FLNA FLOT1 FNDC3B FOS FOSB FPR1 FPR2 FTH1 FTL FYB1 G0S2 GABARAP GABARAPL1 GADD45B GAPDH GBP1 GBP5 GCA GDI2 GIMAP1 GLIPR2 GLRX GLT1D1 GLUL GM2A GNAS GNG5 GNLY GPR183 GPR35 GPR65 GPSM3 GPX1 GRINA GRK2 GRK3 GRN GSTO1 H2AC6 H2AJ H3-3A H3-3B HBA2 HBB HBEGF HCST HERC5 HEXIM1 HHEX HIF1A HLA-A HLA-DMA HLA-DMB HLA-DQA2 HLA-DQB1 HLA-DRA HLA-DRB1 HLA-DRB5 HLA-E HMGB1 HMOX1 HSPA8 ICAM1 ID1 ID2 IER2 IER3 IER5 IFI16 IFI27 IFI27L2 IFI30 IFI35 IFI44 IFI44L IFI6 IFIH1 IFIT1 IFIT2 IFIT3 IFITM1 IFITM2 IFITM3 IFNGR2 IFRD1 IGF2R IGSF6 IL1B IL1RN IL2RG IL4R IL6R INPP4A IRF2BP2 IRF7 ISG15 ISG20 ITGA4 ITGAL ITGAM ITM2B IVNS1ABP JAK1 JAML JUN JUNB JUND KDELR1 KDM6B KIAA0040 KLF10 KLF12 KLF6 KNDC1 KRTCAP2 LAMP2 LAP3 LAT2 LDLR LGALS2 LGALS3 LGALS3BP LILRA3 LILRA5 LILRB3 LILRB4 LIMK2 LITAF LMNB1 LMO2 LNPEP LRRFIP1 LST1 LUC7L3 LY6E LY86 LY96 LYN LYNX1 LYPD2 LYST LYZ MACF1 MAP1LC3B MAP3K8 MARCKS MARCO MARF1 MATR3 MBD2 MBOAT7 MCL1 MCTP2 MEGF9 METTL9 MIDN MIF MKRN1 MNDA MS4A4A MS4A6A MS4A7 MSN MSRB1 MT-ND4L MT-ND6 MT2A MTSS1 MX1 MX2 MXD1 MYADM NABP1 NAIP NAMPT NAP1L1 NBEAL1 NBPF1 NBPF10 NBPF12 NCF1 NCF4 NDUFA1 NDUFB11 NDUFS5 NEU1 NEURL1 NFE2 NFIL3 NFKB2 NFKBIA NFKBIZ NIBAN1 NICOL1 NINJ1 NKTR NLRP3 NME2 NMI NOL7 NOP53 NR4A1 NR4A2 NT5C3A NXT1 OASL OTUD1 PABPC1 PARP14 PARP8 PARP9 PCBP1 PCBP2 PDE4B PDLIM7 PECAM1 PELI1 PER1 PF4 PFKFB3 PGD PHACTR1 PHF11 PIK3CG PIK3IP1 PIM1 PIM3 PLAC8 PLAUR PLBD1 PLD3 PLD4 PLEK PLIN3 PLK3 PLP2 PLSCR1 PNP PNPLA2 PNRC1 POLD4 POMP PPBP PPIA PPIB PPIF PPM1L PPM1N PPP1R15A PPP4R3A PRDX1 PRELID1 PRKCB PRR13 PRRG4 PSAP PSMA6 PSMB10 PSMB3 PSMB9 PSME2 PSTPIP1 PTAFR PTGS2 PTP4A2 PTPN18 PTPRC PTPRE PTX3 PXN PYGL R3HDM4 RAB11B RAB1B RAB24 RAB5IF RAB8A RAB8B RAC1 RAC2 RACK1 RASGEF1B RBIS RBM3 RBM47 RBM8A REL RELB RFTN1 RGCC RGS10 RGS2 RHOC RIGI RIPOR2 RNASE2 RNASE6 RNF149 RNF19B RNF24 RPL10A RPL13A RPL15 RPL21 RPL22L1 RPL26 RPL27 RPL27A RPL28 RPL29 RPL3 RPL30 RPL31 RPL36AL RPL4 RPL7 RPL8 RPS10 RPS14 RPS17 RPS18 RPS19 RPS2 RPS26 RPS27 RPS27L RPS4X RPS4Y1 RPS5 RPS6 RPSA2 RRAS RSAD2 RSRP1 RTN3 S100A10 S100A11 S100A12 S100A4 S100A6 S100A8 S100A9 SAMD9 SAMD9L SAMSN1 SARAF SAT1 SCAND1 SCRN1 SDCBP SEC61B SELENOF SELENOH SELENOK SELENOS SELENOW SELL SEM1 SERF2 SERPINB1 SERPING1 SESN3 SETBP1 SF3B6 SGK1 SH3BGRL3 SHISA5 SHTN1 SIGLEC1 SIGLEC10 SIRPA SLC25A37 SLC25A6 SLC2A3 SLC44A2 SMCHD1 SMIM26 SNRPD3 SNRPG SNU13 SOCS3 SOD1 SOD2 SP100 SP110 SPATS2L SPI1 SPN SQOR SQSTM1 SRGN SRPK1 SSB ST8SIA4 STAC3 STAT1 STK10 STK17B STK32C STX3 SUB1 SYTL1 TAGAP TAGLN2 TALDO1 TAP1 TCEA1 TCN2 TES TGOLN2 TIMP1 TLE3 TLE5 TLR1 TMBIM4 TMEM176A TMEM176B TMEM50A TMSB10 TNF TNFAIP2 TNFAIP3 TNFRSF1B TNFSF10 TNFSF13 TNFSF13B TNIP1 TOP1 TOP2B TPM4 TRAF3IP3 TREM1 TRIB1 TRIM22 TRIM25 TSPO TTC9 TUBA1A TXN TXNDC17 TXNIP UBB UBE2D1 UBE2L6 UNC119 UPP1 UQCR10 USP15 UTRN VAMP5 VAMP8 VCAN VIM VMO1 VNN2 VSIR WAPL WAS WASF2 WASHC2C WASHC4 WDR11 XAF1 ZBP1 ZC3H11A ZFP36 ZFP36L1 ZNF217 ZNF267 ZNF302 ZNF385A ZYX
Column: Table_1.xlsx-COVID-19_vs_Healthy_control_DEG-Supplementary_Table_1_Table_S1_List_of_differentially_expressed_genes_in_CD16_monocytes_from_COVID-19_compared_to_healthy_controls
Caption: DEG in cells from people with COVID-19 compared to those from healthy controls ( **Supplementary Table 1**)  Click here for additional data file

Genes (655): ABCA1 ACTB ADA2 ADAM17 ADAP2 ADGRE1 ADGRE2 ADGRE5 AGTRAP AHNAK AHR AIF1 AKIRIN2 ALDH2 ANXA1 ANXA2 ANXA5 AOAH AP1S2 AP2S1 APOBEC3A AQP9 ARF4 ARF5 ARF6 ARHGAP45 ARHGDIA ARL4A ARPC2 ARPC3 ASGR1 ATF3 ATF5 ATM ATOX1 ATP5F1C ATP5F1D ATP5F1E ATP5IF1 ATP5MC2 ATP5MC3 ATP5ME ATP5MF ATP5MG ATP5MJ ATP5MK ATP5PD ATP5PF ATP5PO ATP6V0C ATP6V0D1 ATP6V0E1 ATP6V1F B2M BANF1 BAX BBLN BCAS4 BCL2A1 BCL3 BHLHE40 BIN2 BLOC1S1 BLOC1S6 BLVRB BST2 BTG2 BUD31 C1QA C1QB C1QC C1orf162 C3AR1 C5AR1 CALHM6 CALM1 CALM3 CAP1 CAPG CARD16 CARD19 CAST CCDC186 CCDC59 CCL3 CCL3L1 CCL4 CCL4L2 CCNI CCNL1 CCR1 CD14 CD300E CD36 CD37 CD52 CD63 CD68 CD74 CD83 CD99 CDH23 CDKN1A CDKN1C CEBPD CERKL CFL1 CHCHD10 CHCHD2 CHD2 CHMP1B CHST2 CIMAP1B CIRBP CKB CLEC7A CLIC1 CLU CMIP CNN2 COMT COPE COPS9 COX17 COX5A COX5B COX6A1 COX6B1 COX6C COX7B COX8A COXFA4 COXFA4L3 CPVL CREG1 CRIP1 CRTAP CSF1R CSRNP1 CST3 CTSA CTSB CTSD CTSL CXCL10 CXCL2 CXCL8 CYBA CYCS DAZAP2 DBI DDIT3 DDIT4 DDT DNAJC15 DRAM1 DSE DUSP1 DUSP2 DUSP6 DYRK2 EEF2 EGR1 EIF1B EIF2AK2 EIF3C EIF3E EIF3L EIF4A1 EIF4B EIF5A ELOB ELOC EMD EMILIN2 EMP3 ENY2 EPN1 EPSTI1 ERBIN EREG ETS1 FABP5 FAM133B FAU FBP1 FCER1G FCGR1A FCGR2B FCGR3A FCGR3B FCN1 FERMT3 FFAR2 FLNA FOS FOSB FPR1 FTH1 FTL FYB1 G0S2 GABARAP GABARAPL1 GADD45B GAPDH GBP1 GDI2 GLMP GLRX GLUL GM2A GNAS GNG5 GPR183 GPR35 GPSM3 GPX1 GRINA GRK2 GRK3 GRN GSTO1 H1-2 H2AC6 H2AJ H3-3A H3-3B HACD4 HBA2 HBB HBEGF HCST HERC5 HEXB HHEX HIF1A HLA-A HLA-C HLA-DMA HLA-DMB HLA-DPA1 HLA-DQA2 HLA-DQB1 HLA-DRA HLA-DRB1 HLA-DRB5 HLA-E HMGB1 HMOX1 HNRNPA3 HRH2 HSBP1 HSPA8 HSPB1 ICAM1 ICAM2 ID1 ID2 IER2 IER3 IFI16 IFI27 IFI27L2 IFI30 IFI35 IFI44 IFI44L IFI6 IFIT1 IFIT2 IFIT3 IFITM1 IFITM2 IFITM3 IFNGR2 IGF2R IGFBP7 IGSF6 IL1B IL1RN IRF2BP2 IRF7 ISG15 ISG20 JAK1 JAML JPT1 JUN JUNB JUND JUP KDELR1 KDM6B KLF10 KLF6 KNDC1 KRTCAP2 LAIR1 LAP3 LARP7 LDLR LENG8 LGALS1 LGALS2 LGALS3 LGALS3BP LILRA3 LILRA5 LILRB1 LILRB3 LILRB4 LIMD2 LMNA LRRFIP1 LY6E LY86 LY96 LYN LYNX1 LYPD2 LYST LYZ MAGOH MAP1LC3B MAP3K8 MAPK1IP1L MARCKS MARCO MARF1 MATR3 MID1IP1 MIDN MIF MNDA MRPL20 MRPL52 MRPL54 MRPS18C MS4A4A MS4A6A MS4A7 MSN MT-ATP8 MT-ND1 MT-ND3 MT-ND4L MT-ND6 MT2A MTPN MX1 MX2 MXD1 MYADM MYH9 MYL12B NAIP NAMPT NAP1L1 NAPA NBEAL1 NBPF1 NBPF10 NCF1 NDUFA1 NDUFA12 NDUFA3 NDUFA6 NDUFB11 NDUFB2 NDUFB3 NDUFB4 NDUFC1 NDUFS5 NEU1 NEXN NFKB2 NFKBIA NFKBID NFKBIZ NIBAN1 NICOL1 NINJ1 NLRP3 NME2 NMI NOL7 NOP10 NOP53 NPC2 NR4A1 NR4A2 NRDC NSA2 NT5C3A NUP58 NXT1 OASL OGA OST4 OTUD1 PABPC1 PARP14 PARVG PCBP1 PCBP2 PDE4B PECAM1 PF4 PFDN6 PFKFB3 PHACTR1 PHF11 PHLDA2 PHPT1 PIM1 PIM3 PLAC8 PLAUR PLBD1 PLD3 PLEK PLK3 PLP2 PLSCR1 PNP PNPLA2 PNRC1 POLD4 POMP PPBP PPDPF PPIA PPIB PPIF PPM1N PPP1R15A PPP4R3A PPP4R3B PRDX1 PRELID1 PRR13 PSAP PSMA5 PSMA6 PSMB10 PSMB2 PSMB3 PSMB9 PSME2 PTMA PTP4A2 PTPRC PTPRE PTX3 RAB11B RAB1B RAB24 RAB2A RAB37 RAB5IF RAB8A RAC1 RAC2 RACK1 RAP1B RASGEF1B RBIS RBM3 RBM47 RBM8A RBX1 REL RELB RGCC RGS10 RHOB RHOC RHOG RIC1 RIPOR2 RNASE2 RNASE6 RNASEK RNASET2 RNMT ROMO1 RPL10A RPL13A RPL15 RPL22L1 RPL28 RPL29 RPL3 RPL30 RPL36A RPL36AL RPL37 RPL4 RPL7 RPL8 RPLP1 RPS10 RPS17 RPS19 RPS2 RPS24 RPS26 RPS27L RPS28 RPS4X RPS4Y1 RPS5 RPS6 RPS8 RPSA2 RSAD2 RSRP1 S100A10 S100A11 S100A12 S100A4 S100A6 S100A8 S100A9 SARAF SAT1 SAT2 SCAND1 SCRN1 SEC61B SEC61G SELENOF SELENOH SELENOK SELENOS SELENOT SELENOW SEM1 SERF2 SERPINA1 SERPINB1 SERPINB9 SERPING1 SESN3 SETBP1 SF3B4 SF3B6 SGK1 SH3BGRL3 SH3BP5 SHTN1 SIGLEC1 SIGLEC7 SLC25A6 SLC2A3 SLC31A2 SLC3A2 SMIM26 SNRPD3 SNRPF SNRPG SNU13 SOCS3 SPATS2L SPI1 SPN SQOR SQSTM1 SRA1 SRC SRGN SRP14 SRPRA SRSF5 SRSF7 SSB SSR4 ST8SIA4 STAB1 STAC3 STMP1 SUB1 SUMO3 SUSD6 SYTL1 TAGLN2 TAMALIN TAP1 TCEA1 TCF25 TCN2 TIMP1 TKT TLE5 TMBIM4 TMEM131L TMEM176A TMEM176B TMEM50A TMSB10 TNF TNFAIP2 TNFAIP3 TNFRSF1B TNFSF10 TNFSF13 TNFSF13B TOP1 TPM4 TPP1 TRAPPC1 TREM1 TRIM22 TRIR TSPO TTC9 TUBA1B TUBB4B TUT7 TXN TXNDC17 TXNIP TYMP TYROBP UBB UBE2D1 UBE2L3 UBE2L6 UBL5 UCP2 UNC119 UQCR10 UQCRH VAMP5 VAMP8 VCAN VIM VMO1 VSIR WAPL WAS WASHC2C WASHC4 WDR11 WDR83OS XAF1 ZBTB7A ZC3H11A ZEB2 ZFP36 ZFP36L1 ZNF217 ZNF385A ZYX
Column: Table_3.xlsx-Mild_COVID-19_vs_Healthy_DEG-Supplementary_Table_3_Table_S3_List_of_differentially_expressed_genes_in_CD16_monocytes_from_mild_COVID-19_compared_to_healthy_controls
Caption: healthy individuals. We found a total of 702 significant DEG between these groups ( **Supplementary Table 3**)  Click here for additional data file

Genes (679): AAK1 ABI3 ABRACL ACSL1 ACTB ADA ADA2 ADAP2 ADCY7 ADGRE2 ADGRE5 AGPAT3 AIF1 ALOX5AP ALPL ANP32B ANXA2 ANXA5 AP1S2 AP2A1 AP2S1 APOBEC3A APOBEC3C APOL3 AQP9 ARF6 ARHGAP45 ARHGDIA ARL4C ARL6IP4 ARL6IP5 ARRB1 ASAH1 ATF3 ATF5 ATOX1 ATP1A1 ATP1B3 ATP5F1B ATP5F1C ATP5F1E ATP5IF1 ATP5MC3 ATP5ME ATP5MF ATP5MG ATP5MJ ATP5MK ATP5PD ATP5PF ATP6V1F B2M BANF1 BASP1 BAX BID BLOC1S1 BLVRA BST2 BTF3 BUD31 C11orf58 C19orf53 C1orf162 C9orf72 C9orf78 CALHM6 CALM2 CALM3 CALR CAMK1 CAPNS1 CAPZB CARD16 CAST CCDC12 CCDC59 CCDC88A CCT5 CD300C CD300E CD37 CD4 CD47 CD48 CD52 CD68 CD74 CD79B CD83 CD86 CDC42 CDKN1A CDKN1C CEBPA CFL1 CHCHD10 CHCHD2 CHD9 CHLSN CHMP1B CIAO2B CIB1 CIMAP1B CLEC12A CLEC7A CLIC1 CLTA CNDP2 COMMD6 COPE COX14 COX17 COX5B COX6A1 COX6B1 COX6C COX7A2 COX7B COX7C COX8A COXFA4 CPVL CRISPLD2 CSF1R CSF3R CSK CSNK2A1 CST3 CST7 CSTB CTSC CTSL CTSS CTSZ CUX1 CX3CR1 CXCL10 CXCL8 CXCR1 CXCR2 CYBB CYCS DBI DDT DDX18 DDX21 DDX24 DDX5 DNAJC15 DNAJC7 DOCK10 DOK2 DRAP1 DUSP6 DYNLL1 DYSF EDF1 EID1 EIF1AX EIF2S2 EIF3A EIF3G EIF4A1 EIF4H EIF5A ELOB EMP3 ENY2 EPN1 ERBIN ERH ERP44 EVL FAM133B FAM91A1 FAU FCER1G FCGR2B FCGR3A FCGR3B FCN1 FGD2 FGL2 FKBP1A FTH1 FTL FUS FXYD5 FYB1 GABARAP GCH1 GIMAP4 GIMAP7 GLIPR1 GNB4 GPBAR1 GRK2 GRK3 GSTO1 H2AC19 H3-5 HACD4 HCST HES4 HINT1 HIVEP3 HLA-B HLA-DMA HLA-DMB HLA-DPA1 HLA-DPB1 HLA-DQA1 HLA-DQA2 HLA-DQB1 HLA-DRA HLA-DRB1 HLA-DRB5 HLA-E HM13 HMGB1 HMGN1 HMGN2 HMOX1 HNRNPA1 HNRNPA2B1 HNRNPA3 HNRNPDL HNRNPH1 HNRNPM HNRNPR HSBP1 HSP90AA1 HSP90AB1 HSP90B1 HSPA8 ICAM2 ID2 IER5 IFI27 IFI30 IFI35 IFI6 IFITM1 IFITM3 IL10RA INSIG1 IRF2BP2 ISG15 ITGA4 ITGAL ITGB1 JAML JPT1 JUNB JUND JUP KCNJ15 KIAA0930 KLF10 KLF13 KLF2 KLF4 LAIR1 LAP3 LAPTM4A LARP7 LENG8 LEPROTL1 LFNG LGALS1 LGALS3 LGALS3BP LGALS9 LILRB1 LILRB2 LILRB4 LIMD2 LIMK2 LITAF LMO2 LPAR6 LRG1 LRRC25 LSM7 LSM8 LST1 LY6E LYZ M6PR MAD1L1 MAFB MAGOH MAPKAPK3 MARCKS MARCKSL1 MBNL1 MEF2C METRNL MFSD12 MGAM MICOS10 MIS18BP1 MME MMP25 MNDA MOB1A MORF4L1 MPEG1 MRPL20 MRPS18C MRPS21 MS4A7 MT-ATP6 MT-ATP8 MT-CO1 MT-CO2 MT-CO3 MT-ND1 MT-ND2 MT-ND3 MT-ND4 MT-ND4L MT-ND5 MT2A MTDH MTPN MTSS1 MYO1G MYOF NAA38 NAAA NACA NAMPT NAP1L1 NCKAP1L NDFIP1 NDUFA1 NDUFA12 NDUFA13 NDUFA2 NDUFA3 NDUFA5 NDUFA6 NDUFAB1 NDUFB1 NDUFB2 NDUFB4 NDUFB7 NDUFC1 NDUFS5 NDUFS6 NFKBIZ NIBAN1 NKTR NOP10 NOP53 NPC2 NPM1 NR4A1 NRDC NSA2 NSD3 NUCLEOLIN OGA OST4 PABPN1 PAIP2 PCBP1 PCGF5 PCNX1 PDIA3 PDIA6 PDLIM5 PECAM1 PET100 PFDN2 PFDN5 PFN1 PGAM1 PHTF2 PIEZO1 PILRA PKN1 PLAAT4 PLAC8 PLAUR PLEKHO1 PLXNB2 PMAIP1 PNRC2 POLR1D POLR2L POMP POU2F2 PPDPF PPIA PPIB PPIG PPP1CA PPP4R3A PRDX1 PRELID1 PRKACA PROK2 PRP4K PSAP PSMA3 PSMA4 PSMA5 PSMA7 PSMB1 PSMB10 PSMB2 PSMD7 PSME1 PSME2 PTGER4 PTGES3 PTMA PTP4A2 RAB1B RAB5IF RAB8A RABGAP1L RACK1 RAP1B RAP2B RASGEF1B RASGRP2 RBBP4 RBIS RBM3 RBM8A RBX1 RCC2 REEP5 REL RELT RGS10 RHOB RHOC RHOF RHOQ RIPOR2 RNASET2 RNF114 RNH1 ROMO1 RPL10A RPL11 RPL12 RPL13 RPL13A RPL14 RPL15 RPL17 RPL19 RPL21 RPL22 RPL22L1 RPL23 RPL23A RPL24 RPL26 RPL27 RPL27A RPL28 RPL29 RPL3 RPL30 RPL31 RPL32 RPL34 RPL35 RPL35A RPL36 RPL36A RPL36AL RPL37 RPL37A RPL38 RPL39 RPL41 RPL9 RPLP1 RPLP2 RPS10 RPS11 RPS12 RPS13 RPS14 RPS15 RPS15A RPS16 RPS17 RPS18 RPS19 RPS20 RPS21 RPS23 RPS24 RPS25 RPS26 RPS27 RPS27L RPS28 RPS29 RPS4X RPS6 RPS8 RPS9 RRAS RSL24D1 RSRP1 RTCB RUFY3 RUNX3 RXRA S100A11 S100A12 S100A4 S100A6 S100A8 S100A9 SAMD4A SAMHD1 SAP18 SARAF SCARB2 SCIMP SCP2 SDHD SEC31A SEC61G SELENOF SELENOH SELENOK SELENOS SELENOT SELL SEM1 SERBP1 SERF2 SERPINB9 SERPING1 SET SF3B6 SFPQ SFT2D2 SH2B3 SH3BGRL SH3BP2 SIGLEC10 SIRAL2 SKIL SKP1 SLAMF7 SLC25A37 SLC25A5 SLC2A6 SLC31A2 SLC3A2 SLC7A7 SLIRP SMDT1 SMIM26 SNRPB SNRPB2 SNRPD2 SNRPD3 SNRPF SNRPG SNU13 SNX2 SOD1 SOD2 SON SORL1 SPCS1 SPCS2 SPI1 SPN SQSTM1 SRC SRP14 SRP9 SRRM1 SRSF10 SRSF3 SRSF5 SRSF7 SSB SSBP4 SSR4 ST13 ST3GAL5 STEAP4 STXBP2 SUB1 SUMO1 SUMO2 SUMO3 SUPT4H1 SUSD6 SYNCRIP SYNE3 SYNGR2 TBCA TCF7L2 TENT2 TGFBI TIMM8B TIMP2 TLE5 TMA7 TMC6 TMCO1 TMEM131L TMEM258 TMEM259 TMEM87A TMEM9B TMPO TMSB10 TMSB4X TNFRSF10C TNFSF10 TOMM7 TPI1 TPMT TPP1 TPT1 TRA2B TRAM1 TRIM8 TRIR TTYH3 TUBA1B TUBB TUT7 TYMP UBA52 UBB UBE2L3 UBL5 UBXN1 UCP2 UFM1 UNC119 UQCR10 UQCR11 UQCRB UQCRH UQCRQ USP16 VAMP5 VAMP8 VNN2 VPS29 VSIR WARS1 WASF2 WASHC4 WBP11 WDR83OS XRCC6 YBX1 YWHAE ZBTB7A ZC3H15 ZEB2 ZFAND5 ZFP36 ZFP36L2 ZNF207 ZNF385A ZNF703 ZNF706
Column: Table_5.xlsx-Severe_vs_Mild_COVID-19_DEG-Supplementary_Table_5_Table_S5_List_of_differentially_expressed_genes_in_CD16_monocytes_from_severe_COVID-19_compared_to_mild_COVID-19_cases
Caption: DEG, with 648 downregulated and 54 upregulated in severe compared to mild cases ( **Supplementary Table 5**)  Click here for additional data file

Paper: PMC8181441 (part 2 of 2)
